Paper: PMC9503253
Source: Rummagene, which extracts columns of genes from supplementary tables. Genes are given as human symbols even where the study used another organism, and not in the table's order.

Column: 12872_2022_Article_2862.nxml--mRNA
Caption: top 10% nodes were ranked on the basis of their degrees (Table 1). lncRNA RP11-66N**2**  Reconstruction of lncRNA-associated ceRNA networksSRFRIPPLY1KCNJ8RAB41AC005606.1CCBE1NUDT19SLC19A1MTHFD2LTUBADGRL3DUSP16
Genes (11): ADGRL3, CCBE1, DUSP16, KCNJ8, MTHFD2L, NUDT19, RAB41, RIPPLY1, SLC19A1, SRF, TUB
